Paper: PMC8323949 (part 4 of 9)
Gene lists read by software from the paper's tables and supplementary files (Rummagene). Names were converted to human gene symbols, whatever the organism studied; row order is not kept.

Column: pcbi.1009228.s004.xlsx-LUM-N2
Caption: in the top 100 genes in at least 33 out of the 34 samples (**S1 Table**)  LUM-seeded attractors (top 100 genes) identified in each PDAC sample.(XLSX)  Click here for additional data file
Genes (99): C7, GAS6, APOD, LGALS3BP, NEGR1, CRABP2, BOC, CLEC11A, RARRES2, IFITM1, SAMHD1, SERPINF1, EMILIN1, COL3A1, EMP1, NPC2, TIMP1, LSP1, IFITM3, TSHZ2, MFAP4, ABCA6, SELENOP, SPON2, ADH1B, EFEMP1, SRPX, GSN, SFRP2, RPL13A, SPOCK1, COL6A1, C1R, C3, GGT5, SERPING1, SPRY1, MMP2, FBLN5, COL6A2, DCN, HTRA1, C1S, LAMA2, FBLN1, THY1, IGFBP4, IGF1, PLTP, COL1A1, CFD, COL6A3, CYGB, FTL, LOX, GPC3, MGP, CCN1, OLFML3, NNMT, ALDH1A1, RPL12, PCOLCE, SVEP1, RPS15A, CYBRD1, CCDC80, FMO2, LSAMP, KCTD12, LAMB1, RPL13, PTGDS, FSTL1, PDGFRA, ANXA1, VCAN, S100A13, ABCA8, CXCL12, FGF7, LRP1, SERPINE2, COL1A2, LTBP4, LAPTM4A, CST3, DPT, CXCL14, LUM, SCN7A, RSPO3, NR2F1, CFH, PTN, ANGPTL1, CD63, F3, TMEM176B

Column: pcbi.1009228.s004.xlsx-LUM-N3
Caption: in the top 100 genes in at least 33 out of the 34 samples (**S1 Table**)  LUM-seeded attractors (top 100 genes) identified in each PDAC sample.(XLSX)  Click here for additional data file
Genes (99): TMT1A, C1S, LAMA2, ENG, LUM, FSTL1, LTBP4, SERPING1, CFD, SRPX, RGS2, SELENOP, SMOC2, ADH1B, ABCA9, SLIT2, CLEC2B, ASPN, GSN, MGST1, CST3, CCN1, SVEP1, S100A13, COL1A2, CXCL12, NOVA1, SPON2, FBLN5, IGF1, CBLB, C1R, COL4A1, ALDH1A1, C3, NAV1, PCOLCE, TIMP2, OGN, CCDC80, MMP2, MARCKS, PTGDS, ABCA6, LGALS3BP, GPNMB, CCDC102B, PDGFRA, ABCA10, COL6A3, GLT8D2, FMO2, OLFML3, APOD, CFH, FN1, CD302, OAF, F3, HNMT, LAMB1, STXBP6, CLEC11A, COLEC11, TSC22D3, CCN2, SUPT6H, LAMP1, LSAMP, ACSL1, FZD7, DCN, ISLR, ACVR2A, TSHZ2, LRP1, BOC, FMO3, CPQ, NEGR1, CXCL14, C7, NR2F1, MGP, TMEM176A, COL1A1, SVIL, ABCA8, VCAN, GPC3, MRC2, SFRP2, TMBIM6, SERPINF1, FBLN1, F2R, PLTP, IL32, DPT

Column: pcbi.1009228.s004.xlsx-LUM-N4
Caption: in the top 100 genes in at least 33 out of the 34 samples (**S1 Table**)  LUM-seeded attractors (top 100 genes) identified in each PDAC sample.(XLSX)  Click here for additional data file
Genes (99): PODN, PIGP, C1S, SAMHD1, C3, NEGR1, SVIL, MRC2, S100A6, CXCL14, EEF1B2, PTN, GSN, HNRNPC, SRPX, RORA, C1R, PHLDA1, SFRP2, ABCA10, CD302, RSPO3, CST3, SVEP1, LTBP4, EFEMP1, SELENOP, NNMT, PTGDS, RPL37, FBLN1, SMARCA2, CCN2, ISLR, ADD3, CFH, RPL34, COL6A3, FBLN5, CLEC11A, TIMP2, MGP, TOPORS, BOC, ALDH1A1, EMP1, CCDC80, INMT, KCTD12, CYBRD1, CFD, TSPAN4, MFAP4, DUSP1, TOR1AIP1, CXCL12, GLUL, SERPINF1, USP53, FXYD1, RPL12, LUM, LOX, HSPG2, COL1A2, NOVA1, COL15A1, OLFML3, ANTXR2, CCN1, EGR1, TIMP3, C7, SPRY1, NR2F1, NPC2, ADH1B, FTL, BMP4, NICOL1, FGF7, ABCA8, RHOBTB3, FMO2, APOD, DCN, COL6A2, TSHZ2, PDGFRA, MMP2, BTG2, LAMB1, LRP1, S100A4, SCN7A, EMILIN1, PRELP, CTSC, DPT

Column: pcbi.1009228.s004.xlsx-LUM-N5
Caption: in the top 100 genes in at least 33 out of the 34 samples (**S1 Table**)  LUM-seeded attractors (top 100 genes) identified in each PDAC sample.(XLSX)  Click here for additional data file
Genes (98): GPC3, NFATC2IP, EGR3, IGFBP3, TNXB, STX12, PACS1, CFH, LAMC1, SERPINE1, SLIT2, RECK, FBN1, MMP2, AGO3, DCN, EFEMP1, EMP1, OLFML3, ABCA9, TTC3, MRC2, FMO2, ADD3, F3, PTGDS, SCARA5, C1R, LIMA1, INMT, FMO3, SAMHD1, HEG1, ZFP36, NEGR1, CNTN1, ADH1B, SCN7A, TIMP2, CTSK, MPZL1, KPNB1, LUM, MYADM, LOX, LONRF1, DCTN4, TMEM64, KIF13A, STK17B, COL3A1, DPT, NFAT5, COL6A3, FGF7, APOD, IL6ST, LRP1, SFRP2, IGF1, CCN1, CXCL12, C3, C1S, LAMB1, S100A4, SVEP1, CRISPLD2, THBS1, NOVA1, MGP, FBLN5, CXCL14, MYOC, CCDC80, MARCKS, NR2F1, C7, TPT1, CFD, PCOLCE, SCAMP2, MGST1, PDGFRA, ADAMTSL3, ABCA10, COL1A2, PRDX6, ALDH1A1, PGRMC2, SH3D19, FBLN1, LAMA2, TWF2, TP53I13, FSTL1, SFRP1, COL15A1

Column: pcbi.1009228.s004.xlsx-LUM-N6
Caption: in the top 100 genes in at least 33 out of the 34 samples (**S1 Table**)  LUM-seeded attractors (top 100 genes) identified in each PDAC sample.(XLSX)  Click here for additional data file
Genes (97): C7, FGF7, SFRP2, GAS1, OAF, CXCL12, LAMA2, SERPINE2, LAMB1, COL1A2, IGFBP4, APOD, SERPING1, LTBP4, FSTL1, COL6A3, PLPP3, SMOC2, COL6A2, CLEC2B, PLTP, HTRA1, EFEMP1, MGP, MMP2, FBLN1, C1R, LGALS3BP, TFPI, SERPINF1, TIMP1, PDGFRL, COL1A1, ALDH1A1, CYBRD1, CYGB, ABCA9, CFD, RARRES2, PDGFRA, NOVA1, PSAP, SELENOP, FGL2, SFRP4, TIMP2, ADH1B, SCN7A, ABCA8, SFRP1, COL15A1, TSHZ2, BOC, CFH, FBLN5, CTSK, DAB2, MRC2, CST3, OGN, COL3A1, SRPX, SPRY1, SVEP1, TNXB, LSP1, ADD3, PODN, TMEM176B, COL6A1, CLEC11A, S100A13, NEGR1, LUM, RSPO3, CXCL14, PTGDS, C3, SLIT2, GSN, DCN, MARCKS, LRP1, OLFML3, GPC3, ISLR, PCOLCE, ASPN, HTRA3, ABCA6, LY6E, IGF1, KCTD12, C1S, CCDC80, INMT, DPT

Column: pcbi.1009228.s004.xlsx-LUM-N7
Caption: in the top 100 genes in at least 33 out of the 34 samples (**S1 Table**)  LUM-seeded attractors (top 100 genes) identified in each PDAC sample.(XLSX)  Click here for additional data file
Genes (96): CYBRD1, HTRA3, PTGDS, C1R, ADD3, C1orf21, COL15A1, SERPINE1, COL1A2, KCTD12, GAS6, OLFML3, TIMP2, ASPN, LRP1, DCN, CCDC80, APOD, SPRY1, RHOBTB3, FCGRT, MARCKS, COL6A3, EMILIN1, LTBP4, EFEMP1, FSTL1, FBLN1, MGP, SVEP1, LAMA2, COL6A1, ALDH1A1, ABCA8, DPT, MRC2, LIMA1, BOC, MMP2, PEA15, CFD, SRPX, FGFR1, FMO2, FGF7, COL6A2, NR2F1, ACVRL1, LSAMP, SCN7A, CCDC102B, C16orf89, CTSK, LOX, SERPINF1, C1S, ABCA9, TMEM176B, CST3, FBLN5, SFRP1, SAMHD1, GASK1B, TNXB, SLIT2, NEGR1, CD302, PLXDC2, COLEC11, SELENOP, TIMP1, PODN, PTX3, DAB2, SFRP2, CXCL12, ADH1B, GGT5, MMP19, PROS1, CYTH3, CCN2, EGFR, FBLN2, C3, HTRA1, HSPB6, C7, LUM, LGALS3BP, TRIM8, CCN1, LAMB1, PDGFRA, EMP1, DDAH1

Column: pcbi.1009228.s004.xlsx-LUM-N8
Caption: in the top 100 genes in at least 33 out of the 34 samples (**S1 Table**)  LUM-seeded attractors (top 100 genes) identified in each PDAC sample.(XLSX)  Click here for additional data file
Genes (98): EMP1, DCN, MRC2, SERPINF1, MGP, PTGDS, PODN, LSP1, CFD, SFRP1, EFEMP1, CXCL12, SLIT2, DPT, FBLN5, CTSK, TFPI, PLXDC2, ABCA8, COL15A1, FSTL1, COLEC12, NOVA1, FBLN2, CRABP2, GPC3, OLFML3, PLTP, SPON2, PDGFRL, SRPX, NPC2, TIMP2, PDGFRA, PCOLCE, CYGB, S100A4, LGALS3, RCN3, CXCL14, RSPO3, ITM2A, BOC, ALDH1A1, SAMHD1, COL6A3, GSN, NR2F1, ANXA1, SFRP2, FTL, TIMP1, LOX, FBLN1, S100A6, COL6A2, FGF7, SERPINE1, SVEP1, CYBRD1, ABCA9, CST3, IGF1, GGT5, APOD, LUM, MGST1, LRP1, CCDC80, CCN1, CFH, C1R, KCTD12, GPNMB, SELENOP, MAN1A1, SCN7A, RHOBTB3, SERPING1, SLC19A2, CD302, FMO2, LTBP4, COL1A2, NNMT, C3, MFAP4, LAMB1, HTRA1, C7, NEGR1, S100A13, ADH1B, LY6E, C1S, MMP2, LAMA2, COL6A1

Column: pcbi.1009228.s004.xlsx-LUM-N9
Caption: in the top 100 genes in at least 33 out of the 34 samples (**S1 Table**)  LUM-seeded attractors (top 100 genes) identified in each PDAC sample.(XLSX)  Click here for additional data file
Genes (98): LRP1, LAMB1, MATN2, PRNP, OLFML3, FN1, RSPO3, PTGDS, FTL, MFAP4, FBLN1, GSN, MYOC, COL16A1, VCAN, HTRA3, IGF1, CLEC11A, MRC2, OGN, DPT, IGFBP4, EMP1, SRPX, TIMP2, MGST1, NNMT, TIMP1, SPRY1, PDGFRA, MGP, FGL2, ABCA6, PODN, CCDC80, FBLN5, APOD, RORA, CST3, SFRP4, DDIT4, ADD3, SVEP1, EMILIN1, COLEC12, FMO2, FAP, SERPINE2, CXCL12, C3, SELENOP, ABCA8, SFRP2, CFH, S100A13, HTRA1, SERPING1, C7, NEGR1, C1R, DCN, LTBP4, GPC3, CFD, LGALS3BP, ALDH1A1, C1S, COL6A2, COL6A3, TSHZ2, GSTM5, FBLN2, SLIT2, LAMA2, LRRN3, LUM, SCN7A, STK17B, SMOC2, MMP2, BCHE, PTN, SPON2, COL1A2, CYGB, FSTL1, BOC, GPNMB, COL6A1, ANXA1, CXCL14, EFEMP1, RARRES2, PCOLCE, COL15A1, GGT5, OMD, SERPINF1

Column: pcbi.1009228.s004.xlsx-LUM-N10
Caption: in the top 100 genes in at least 33 out of the 34 samples (**S1 Table**)  LUM-seeded attractors (top 100 genes) identified in each PDAC sample.(XLSX)  Click here for additional data file
Genes (100): MGST1, IGF1, LAMP5, SCPEP1, ZNF430, STT3B, PIM1, LAMA2, LSP1, STXBP6, DCN, BMP1, HBP1, SRPX, COL6A3, OAF, TRIM22, COL6A2, SPSB1, PTGDS, CXCL12, MMP2, LTBP4, CST3, FBLN1, C1S, RARRES1, PLTP, PLXDC2, COLEC11, KDELR3, ARSK, TNFAIP6, FBLN5, ABCA6, HSD11B1, SFRP2, SVEP1, C7, SPON2, C1R, F3, CPXM1, SLC39A10, TPBG, LAYN, NEGR1, MR1, MXRA8, COL1A2, SLC19A2, IL1R1, F2R, CYP1B1, ZFHX4, ANTXR2, HACD4, ABCC5, DESI2, ALDH1A3, RCN3, ASPN, C3, TMEM67, SCN7A, TSHZ2, CFH, GPC3, LUM, ABI3BP, APOD, SH3GL1, ISLR, FAP, LAMB1, TAMALIN, ABCA9, HTRA1, RPL13, MGP, FN1, PDGFRA, EFEMP1, NEIL1, MMP19, CDH11, PTN, CCDC80, GGT5, GOLT1B, ZNF791, SPOCK1, PLXDC1, SRPX2, CD302, CYGB, COL1A1, PRPS2, CTSK, COL3A1

Column: pcbi.1009228.s004.xlsx-LUM-N11
Caption: in the top 100 genes in at least 33 out of the 34 samples (**S1 Table**)  LUM-seeded attractors (top 100 genes) identified in each PDAC sample.(XLSX)  Click here for additional data file
Genes (98): LUM, FBLN1, ABCA8, FMO2, LTBP4, FBLN2, RNASE4, CFH, SERPINF1, RNH1, SNAI2, C7, LGALS3, LSP1, TFPI, OLFML3, PTN, COL1A1, FGF7, GAS1, CCN1, ANKRD35, LRP1, CTSK, TSPAN4, COL6A3, ADH1B, MGST1, AKR1C1, LGALS3BP, SRI, HAND2, SFRP1, LAPTM4A, SERPING1, SMOC2, NNMT, INMT, C1R, GPNMB, DPT, SCN7A, CST3, ABCA10, C3, COL6A1, SELENOP, CD81, TIMP1, TNXB, NFKBIA, PDGFRA, S100A4, HTRA1, ALDH1A1, OGN, IGFBP6, EFEMP1, SFRP2, RSPO3, GPC3, MMP2, PODN, MGP, PLTP, ANXA1, LAMA2, APOD, SPON2, SFRP4, SVEP1, CCDC80, PHLDA1, CFD, GSN, PTGDS, RARRES2, C1S, CRISPLD2, SRPX, COL1A2, BMP4, PDGFRL, CXCL14, S100A6, TMEM176B, CXCL12, COL6A2, PMP22, IGF1, PCOLCE, MFAP4, PRNP, MRC2, NEGR1, FBLN5, GAS6, DCN

Column: pcbi.1009228.s004.xlsx-LUM-T1
Caption: in the top 100 genes in at least 33 out of the 34 samples (**S1 Table**)  LUM-seeded attractors (top 100 genes) identified in each PDAC sample.(XLSX)  Click here for additional data file
Genes (98): PPP1R15A, PDGFRA, MFAP5, UAP1, IL1R1, PDGFRL, ZFHX4, RARRES2, CYBRD1, COL16A1, LUM, COL10A1, GPC3, GASK1B, FBLN2, RGS2, THBS2, C3, COL8A1, SLIT2, LAMA2, EFEMP1, KLF4, FGF7, LRP1, CST2, DPYSL3, C1S, MGST1, ROR1, ISLR, CTSK, SERPINE1, CFD, RARRES1, LEPR, NPC2, OLFML3, PDPN, ANKRD28, FAP, OGN, COL3A1, NTM, PLXDC2, SFRP2, COL1A1, SFRP1, ABL2, BICC1, FGFR1, FKBP11, MGP, FBN1, MXRA5, GAS1, FBLN1, COL5A1, CCN1, ALDH1A3, SPOCK1, CTHRC1, NBL1, PRNP, CXCL14, STK17B, APOD, COL1A2, IGF1, TMEM119, PTGDS, HAS2, CLDN11, MRC2, COL6A2, COL6A3, EMILIN1, FLRT2, VCAN, LTBP2, CYP1B1, ABCA6, C7, CCDC80, HTRA3, FBLN5, COL12A1, STEAP1, NEGR1, RCN3, MAN1A1, TNXB, MMP2, SFRP4, PODN, PDLIM3, DCN, MFAP4

Column: pcbi.1009228.s004.xlsx-LUM-T2
Caption: in the top 100 genes in at least 33 out of the 34 samples (**S1 Table**)  LUM-seeded attractors (top 100 genes) identified in each PDAC sample.(XLSX)  Click here for additional data file
Genes (99): OGN, F2R, GSN, OMD, C7, CXCL14, MGP, SFRP4, SVEP1, ISLR, VAT1, TIMP1, FBLN2, MXRA8, DCN, ADAMTS2, MMP2, TMSB10, BNC2, PLBD1, TGM2, PODN, CST3, PTGDS, HTRA3, ABCA6, LUM, RCN3, CTSK, ELN, SLIT2, FAP, APOD, COL3A1, VCAN, C3, CCDC80, INHBA, GADD45A, RARRES1, BOC, SERPINF1, GPX8, EMP1, LAMA2, GPNMB, FBLN1, IGF1, C1S, ALDH1A3, TMEM119, CTHRC1, THBS2, TSHZ2, SFRP2, PLXDC2, PPIC, CYP1B1, ABI3BP, PHLDA3, GPC3, F3, PRELP, CST2, LRP1, EFEMP1, SPON2, MRC2, SCN7A, ANKH, OLFML3, ADD3, CDH11, GGT5, DPT, PDGFRA, PTGIS, LOX, IGFBP3, NR2F1, PMP22, DPEP1, FN1, PLTP, C1R, FBLN5, LXN, LTBP2, COL6A3, CFD, EPHA3, SULF1, COL1A2, NEGR1, COL10A1, MOXD1, HSD11B1, COL1A1, FBN1

Column: pcbi.1009228.s004.xlsx-LUM-T3
Caption: in the top 100 genes in at least 33 out of the 34 samples (**S1 Table**)  LUM-seeded attractors (top 100 genes) identified in each PDAC sample.(XLSX)  Click here for additional data file
Genes (98): DPT, STEAP2, C3, MGP, SRPX, GPNMB, EFEMP1, PLA2G2A, TSHZ2, SERPINF1, OGN, IGF1, FGF7, COL1A2, HSD11B1, ISLR, ITGBL1, LXN, PDGFRL, CCN2, FBN1, HTRA3, PI16, GPC3, PDGFRA, COL6A3, ITM2A, ABL2, MFAP5, MMP2, FAP, C1S, MFAP4, FBLN1, LEPR, OMD, LUM, C1R, COL1A1, COL16A1, COL8A1, CILP, ABCA8, F2R, C7, FIBIN, RARRES1, NR2F1, ABI3BP, CXCL12, S100A10, BICC1, SFRP4, COL10A1, PODN, PLXDC2, FBLN2, CCDC80, PDPN, SFRP2, MRC2, BOC, LTBP2, VCAN, CTSK, CYP1B1, EMP1, SLIT2, GADD45A, CCN1, MMP23B, SCRG1, FBLN5, LRP1, DAB2, CFD, DCN, OLFML3, PTGDS, CST3, GASK1B, COL3A1, EGR2, CXCL14, SERPINE2, DPYSL3, STEAP1, MOXD1, CTHRC1, ADH1B, GSN, LSAMP, SEMA3C, APOD, NEGR1, LOX, THBS2, TMEM119

Column: pcbi.1009228.s004.xlsx-LUM-T4
Caption: in the top 100 genes in at least 33 out of the 34 samples (**S1 Table**)  LUM-seeded attractors (top 100 genes) identified in each PDAC sample.(XLSX)  Click here for additional data file
Genes (99): GJB2, COL5A2, TIMP3, THBS2, SFRP4, NBL1, AEBP1, MOXD1, COL11A1, DIO2, OLFML3, ITGBL1, ISLR, CST4, RAB31, COL5A1, RCN3, MMP2, PCDH7, C1QTNF3, POSTN, ITGA11, CXCL14, CLEC11A, LOX, OMD, SH3D19, COL8A1, BICC1, KIAA1217, MRC2, COL1A2, PTGER2, C1S, CTHRC1, IGFBP3, BHLHE41, NTM, PDGFRA, FGF7, SFRP2, SPON2, RARRES2, IL1R1, APOD, COMP, MFAP2, TIMP2, LRP1, COL12A1, COL16A1, EMP1, GREM1, CCN2, PPIC, MFAP5, CDH11, MFAP4, C3, TMEM119, COL1A1, SEMA3C, SDC1, FBLN1, ANKH, DCN, COL10A1, PDPN, MATN3, SLC44A1, MXRA8, LOXL1, ANXA2, MXRA5, CCDC80, HTRA1, FNDC1, COL3A1, CTSK, IRS2, S100A10, VCAN, LUM, IGFL2, COL6A3, GASK1B, FBLN2, CERCAM, EFEMP2, FAP, LSAMP, GPNMB, GJA1, CYP1B1, HTRA3, CST1, SPOCK1, INHBA, CLEC2B

Column: pcbi.1009228.s004.xlsx-LUM-T5
Caption: in the top 100 genes in at least 33 out of the 34 samples (**S1 Table**)  LUM-seeded attractors (top 100 genes) identified in each PDAC sample.(XLSX)  Click here for additional data file
Genes (98): SCN7A, DCN, CERCAM, SERPINF1, MGST1, C1S, CCN2, C7, MMP19, CST3, SVEP1, MRC2, ITGBL1, C3, STEAP2, F2R, RORA, PLXDC2, RARRES1, CDH11, FAP, BICC1, PTGDS, CTSK, SVIL, GPC3, ELN, TNXB, MGP, CCDC80, LAMA2, STEAP1, OMD, SFRP2, NEGR1, CTHRC1, LUM, HSD11B1, TIMP2, COL6A3, COL8A1, GASK1B, FKBP11, FIBIN, SLC19A2, THBS2, MOXD1, TIMP1, KCTD12, PODN, APOD, CYP1B1, GPNMB, FGFR1, COL10A1, LRP1, MXRA5, BOC, ISLR, MFAP4, CXCL14, SPOCK1, ITM2A, ABI3BP, ALDH1A1, FBLN2, SERPINE2, CXCL12, OGN, SPON2, EFEMP1, CILP, MMP23B, C1R, NR2F1, FBLN5, LTBP2, LOXL1, PRRX1, MMP2, GSN, FGF7, ALDH1A3, COLEC12, HTRA1, DPT, SRPX, FGL2, HTRA3, TMSB10, FBLN1, PDGFRA, OLFML3, COL1A2, CLEC11A, SFRP4, IGF1, VCAN

Column: pcbi.1009228.s004.xlsx-LUM-T6
Caption: in the top 100 genes in at least 33 out of the 34 samples (**S1 Table**)  LUM-seeded attractors (top 100 genes) identified in each PDAC sample.(XLSX)  Click here for additional data file
Genes (98): SFRP2, DIO2, CMTM3, EFEMP1, MATN3, CXCL14, ANKRD28, LTBP2, FBLN2, SLC6A6, PTGDS, FBN1, RARRES1, PODN, CDH11, MXRA8, LAMA2, TMEM45A, PTGFRN, ANKH, LXN, LSAMP, GAS7, FAP, RASL11B, COL11A1, HTRA3, LRP1, ISLR, SERPINE2, FKBP11, NR2F1, F2R, CST2, COL1A2, FBLN1, THBS2, COL6A3, DPYSL3, FBLN5, ITGBL1, PLXDC2, PDGFRL, STEAP1, CTSK, BASP1, SULF1, LOXL1, NOX4, SEMA3C, COL3A1, ZCCHC24, SFRP4, COL5A1, APOD, DCN, BOC, MMP2, TSHZ2, IGFBP3, PDGFRA, VCAN, IL1R1, CYP1B1, CCL11, MFAP5, LUM, SPON2, TMSB10, IGF1, COL10A1, PDPN, GPX8, LOX, ALDH1A3, MXRA5, PLAU, COL1A1, FGF7, OLFML3, FRMD6, P4HA3, MYH10, GJB2, OMD, COLEC12, OAF, FNDC1, MRC2, RUNX2, MFAP2, BICC1, TMEM119, CTHRC1, FIBIN, NTM, COL8A1, SRPX2

Column: pcbi.1009228.s004.xlsx-LUM-T7
Caption: in the top 100 genes in at least 33 out of the 34 samples (**S1 Table**)  LUM-seeded attractors (top 100 genes) identified in each PDAC sample.(XLSX)  Click here for additional data file
Genes (99): ISM1, COL3A1, PLXDC2, ALDH1A3, C3, LOX, UCHL1, MFAP5, ISLR, TMSB10, MXRA5, POSTN, SPOCK1, THBS2, LRRC17, FBLN2, SLC19A2, COL1A1, CDH11, LUM, EFEMP1, ROR2, APOD, FBLN1, VCAN, TMEM119, COL5A1, OMD, CREB3L1, HTRA3, SPARC, PCDH7, CYP1B1, LRP1, MRC2, BASP1, COL8A1, FBLN5, SLIT2, IL1R1, MOXD1, MGP, LTBP2, TGM2, SRPX2, DPYSL3, LAMA2, IGF1, COL11A1, NTM, SVEP1, COL6A3, EGR2, COL1A2, SULF1, COPZ2, GXYLT2, GAS7, F2R, PTGFRN, SFRP4, PTGDS, RARRES1, EMILIN1, OGN, STEAP2, FAP, FNDC1, INHBA, COL16A1, BNC2, LSAMP, CILP, SEMA3C, COL10A1, PDPN, CTHRC1, SLC12A8, SFRP2, DCN, COMP, DHRS3, SCN7A, MMP2, ITGBL1, LAMP5, DPT, HTRA1, SCRG1, MID1, PODN, GFPT2, PDGFRA, CCDC80, PTGIS, LXN, COL12A1, CXCL14, FIBIN

Column: pcbi.1009228.s004.xlsx-LUM-T8
Caption: in the top 100 genes in at least 33 out of the 34 samples (**S1 Table**)  LUM-seeded attractors (top 100 genes) identified in each PDAC sample.(XLSX)  Click here for additional data file
Genes (96): LSM14B, CAMTA2, SLC1A3, TMSB10, COL8A1, ITGBL1, MXRA5, ANTXR2, BASP1, CREB3L1, FIBIN, ERN1, WSB2, GJB2, VCAN, NT5C3A, BNC2, RNF144A, SLC35D1, GAS1, ENPP1, STEAP2, TNFSF10, NTM, LOX, RAB3B, MMP2, CTHRC1, STRN, PDGFC, PDE10A, PLXDC2, CMTM8, MYH10, EVC, SMCO4, SFRP2, PCDH7, ANKH, ARL4C, MME, SETD7, PTPN6, CSGALNACT2, INHBA, TMEM203, MICAL2, MCUB, C1orf198, CYP1B1, ZFP64, ADCY7, COL11A1, ZFHX4, WDR86, MFAP5, FRMD6, POSTN, FBLN2, CTSK, HAS2, ABL1, SPOCK1, NT5E, EPDR1, B4GALT1, GJA1, SCG5, THBS2, C5orf46, WNT2, PDPN, COL3A1, TMEM86B, RUNX2, LEF1, TUT7, BOC, COL1A2, ALCAM, FAP, SGCD, COL1A1, BCAT1, BICC1, PDLIM4, LTBP2, ADM, GREM1, TANC2, RAI14, LXN, COL10A1, EVA1A, MFAP2, TENM3

Column: pcbi.1009228.s004.xlsx-LUM-T9
Caption: in the top 100 genes in at least 33 out of the 34 samples (**S1 Table**)  LUM-seeded attractors (top 100 genes) identified in each PDAC sample.(XLSX)  Click here for additional data file
Genes (99): RARRES2, CCDC80, CTSK, ITM2B, FBLN1, C1S, SLC46A3, CAPZB, MFAP2, COL1A2, EFEMP1, LUM, MMP14, TIMP2, RTN4, VCAN, COL10A1, DUSP1, SDC1, APOD, DPYSL3, KIAA1217, MATN3, SPON2, PAM, PLAU, FNDC1, FIBIN, S100A16, VCAM1, PPIC, S100A6, THBS2, ITGB5, PDPN, PDGFRA, LGALS1, TSC22D3, SCUBE2, PDGFRL, PLPP4, SAT1, MFAP5, ITGBL1, FBLN2, DRC11, FTL, COL1A1, C1QTNF3, LOXL1, ISLR, CD55, MMP11, PALLD, PODNL1, LAPTM4A, C1R, COL11A1, OMD, COL5A2, NBL1, GLT8D2, INHBA, DCN, FGF7, ANXA2, SULF1, FAP, UBC, CTHRC1, NUPR1, EFEMP2, COL6A3, MMP2, COL3A1, SERPINF1, ANTXR1, HTRA1, S100A10, CD99, NTM, AEBP1, GJA1, NNMT, RPL27A, SFRP4, GJB2, COXFA4, TIMP3, RPL36, TMSB10, THY1, ANXA1, MXRA8, CCN5, CCN2, SFRP2, MT1E, COL8A1

Column: pcbi.1009228.s004.xlsx-LUM-T10
Caption: in the top 100 genes in at least 33 out of the 34 samples (**S1 Table**)  LUM-seeded attractors (top 100 genes) identified in each PDAC sample.(XLSX)  Click here for additional data file
Genes (99): SLIT2, DRC8, APOD, FAIM2, OTULINL, TTC39C, SSC5D, NEGR1, SORCS2, INHBA, BNC2, DCN, PREX2, THBS2, CHRDL1, BICC1, FBLN5, SFRP2, LUM, HSD11B1, LOX, MOXD1, DPT, LXN, MRC2, LTBP2, LAMA2, PTGDS, EFEMP1, STEAP2, F2R, PAPPA, CTHRC1, TANC2, SHISA2, GAS7, PTGIS, ARHGEF3, OGN, CXCL14, HTRA3, VCAN, C3, LSAMP, SCG5, CYP1B1, RARRES1, COL10A1, MFAP5, FAP, PRICKLE1, IRS2, SVEP1, MMP2, ITGA2, WNT5A, ABCA9, GSTM5, CTSK, TSHZ2, PDGFRL, SFRP4, DPEP1, SH3PXD2B, PODN, PTPRT, ABCA6, ISM1, TLR5, IGF1, MGST1, PCSK1N, PDPN, MFAP2, CDO1, ZFHX4, F3, STXBP6, TMEM119, CLIC2, FBLN1, BOC, COL8A1, ROR2, NRXN2, PDGFRA, RGL1, GJA1, SYK, CST3, ITGBL1, NBPF3, MMP23B, NR2F1, OMD, TAFA5, DIO2, ABI3BP, SPON2

Column: pcbi.1009228.s004.xlsx-LUM-T11
Caption: in the top 100 genes in at least 33 out of the 34 samples (**S1 Table**)  LUM-seeded attractors (top 100 genes) identified in each PDAC sample.(XLSX)  Click here for additional data file
Genes (98): GRP, FZD1, ISLR, PALLD, PLXDC2, MATN3, CCN2, CTSK, DIO2, SFRP2, PPIC, SLC6A6, CERCAM, COMP, S100A10, APOD, GREM1, NOX4, IGFBP3, ANXA1, VCAN, TIMP3, CXCL14, ITGBL1, ANXA2, DCN, DPEP1, COL1A1, FAP, FBLN1, PLPP4, SULF1, FNDC1, MXRA8, MFAP2, LOXL1, ACTG1, MOXD1, FBN1, FBLN2, SEMA3C, WNT2, TIMP2, MMP2, HTRA1, LRRC15, COL1A2, GLRB, ALDH1A1, RARRES2, CDC42EP3, VSNL1, CCN1, SUGCT, CNN2, S100A16, CTHRC1, COL12A1, C1QTNF3, DPYSL3, OMD, HSD17B6, LUM, C1S, NUPR1, MMP11, GASK1B, CD99, SSPN, TMEM119, SDC1, THBS2, GJB2, PRELP, COL10A1, ITGA11, FIBIN, COL11A1, C3, CNTN1, CCDC80, PDGFC, NBL1, MDK, PERP, COL3A1, ARL4C, NTM, MFAP5, FGF7, COL8A1, CDH11, SLC44A1, AEBP1, SFRP4, INHBA, PODNL1, ISM1

Column: pcbi.1009228.s004.xlsx-LUM-T12
Caption: in the top 100 genes in at least 33 out of the 34 samples (**S1 Table**)  LUM-seeded attractors (top 100 genes) identified in each PDAC sample.(XLSX)  Click here for additional data file
Genes (97): SSC5D, RAMP1, GAS7, LSAMP, MMP2, COL3A1, CTSK, SFRP1, CCDC80, MMP23B, LAMA2, HSD11B1, DIRAS3, DPT, INHBA, PDLIM4, COL15A1, DPYSL3, CYP1B1, IGF1, VCAN, MEDAG, FAP, PTGES, CREB3L1, LUM, PTGIS, MFAP4, LRP1, SPON2, FBLN1, MMP14, C1S, SFRP4, DCN, COL8A1, MXRA8, EFEMP1, MXRA5, EMILIN1, TSHZ2, RARRES2, RARRES1, LTBP2, C3, SPOCK1, SFRP2, CTHRC1, TGM2, PTGDS, TPST1, COL1A1, CXCL12, SLIT2, LXN, TFPI2, F2R, FBN1, BOC, HTRA1, OGN, SVEP1, ELN, ISLR, IL11, PDGFRA, MGP, QPCT, PLXDC2, LOX, COL1A2, FBLN5, GREM1, TIMP2, ITGBL1, BNC2, COL6A3, STEAP1, THBS2, S100A13, MFAP2, GJA1, MOXD1, MGST1, OLFML3, MRC2, BICC1, APOD, STEAP2, NPC2, PODN, PDPN, HTRA3, FGF7, CFD, COL16A1, C7

Column: pcbi.1009228.s004.xlsx-LUM-T13
Caption: in the top 100 genes in at least 33 out of the 34 samples (**S1 Table**)  LUM-seeded attractors (top 100 genes) identified in each PDAC sample.(XLSX)  Click here for additional data file
Genes (98): C7, SVEP1, MXRA8, NBL1, HSD11B1, CYBRD1, AEBP1, PTGIS, SERPINF1, TIMP2, MMP23B, TMEM119, RARRES2, LAMP5, MMP2, TNFSF13B, COL10A1, FBLN2, CCDC80, GFPT2, APOD, HTRA3, FBLN1, C1S, OLFML3, C1R, MXRA5, PDPN, SFRP4, LUM, SPON2, CYP1B1, VCAN, HTRA1, SULF1, EFEMP1, CDH11, ALDH1A3, SPOCK1, MGP, NPC2, F2R, EMILIN1, DCN, ELN, LAMA2, MFAP4, LRP1, COL8A1, PDLIM4, OGN, TIMP1, BOC, LXN, COL6A3, CTHRC1, FSTL1, TSHZ2, SSPN, LSAMP, ISLR, MOXD1, PDGFRA, CLEC11A, ITGBL1, IL1R1, OMD, ITM2A, C3, PDGFRL, FBLN5, LTBP2, SLIT2, FAP, COL5A1, THBS2, IGF1, MRC2, F3, PODN, CTSK, CST2, S100A13, STEAP1, RARRES1, SFRP2, COL3A1, GPNMB, DPT, INHBA, PLXDC2, PTGDS, GADD45A, COL1A1, LOX, LOXL1, MFAP2, COL1A2

Column: pcbi.1009228.s004.xlsx-LUM-T14
Caption: in the top 100 genes in at least 33 out of the 34 samples (**S1 Table**)  LUM-seeded attractors (top 100 genes) identified in each PDAC sample.(XLSX)  Click here for additional data file
Genes (99): FBLN5, FSTL1, CST3, LAMA2, HSD11B1, F2R, MMP23B, INHBA, TSHZ2, PRELP, ITGBL1, ZFP36L2, PLEKHH2, PTCH1, LUM, TMEM45A, APOD, LRP1, LAMB1, PLXDC2, TIMP1, CDC42EP3, FAP, TMSB10, C7, PMP22, OLFML3, PDPN, ITM2A, MGP, ABCB1, DIO2, HS6ST1, CCN1, LTBP2, TNFSF13B, COL8A1, CTSK, CLEC11A, PTGIS, C3, C1R, CCN2, SFRP2, MFAP2, PDGFRL, LTBP4, PODN, GPNMB, SPON2, THY1, TMEM98, MMP2, BOC, LSAMP, RARRES2, THBS2, ABCA6, FCGRT, VCAN, EMP1, HTRA3, OMD, CCDC80, EFEMP1, FBLN1, DCN, CTHRC1, MXRA8, MFAP4, SERPINE2, CFH, GPC3, COL1A2, COL1A1, PDGFRA, CYBRD1, ASPN, COL6A3, OGN, ITM2B, PTGDS, ANKH, SERPINF1, CXCL14, TMEM119, SLIT2, CDH11, FBLN2, SFRP4, GPX8, MOXD1, TCTN1, COL10A1, C1S, PSAP, RARRES1, IGFBP6, IGFBP3

Column: pcbi.1009228.s004.xlsx-LUM-T15
Caption: in the top 100 genes in at least 33 out of the 34 samples (**S1 Table**)  LUM-seeded attractors (top 100 genes) identified in each PDAC sample.(XLSX)  Click here for additional data file
Genes (98): CCDC80, RARRES2, GPNMB, VCAN, SFRP2, HSPG2, COL10A1, LRP1, APOD, HTRA1, BOC, LTBP2, CCN2, CXCL14, CREB3L1, INHBA, PODN, C3, BASP1, LXN, PTGFRN, TSHZ2, EFEMP1, MATN3, FBN1, THBS2, OMD, CYP1B1, FBLN5, CDH11, PDGFRA, PPIC, SPOCK1, GASK1B, SEMA3C, SLIT2, BICC1, COL11A1, POSTN, GJB2, LOXL1, COL8A2, MDK, PDPN, FZD1, DCN, OGN, FAP, ISLR, TMEM119, FBLN2, IGFL2, TMEM45A, COL5A2, COL6A3, SLC6A6, FSTL1, ANXA2, MXRA5, RARRES1, ANKH, PTGDS, PLXDC2, LAMP5, DPYSL3, SFRP4, TIMP2, COL1A2, LAMA2, PDGFRL, HTRA3, COL16A1, MFAP5, SPON2, COL8A1, LOX, IGFBP3, COL1A1, PCDH7, CST1, MFAP2, FBLN1, ITGBL1, S100A10, NBL1, COL3A1, FNDC1, NTM, CTHRC1, MMP2, COL5A1, MOXD1, LUM, LSAMP, CTSK, MRC2, C1S, AEBP1

Column: pcbi.1009228.s004.xlsx-LUM-T16
Caption: in the top 100 genes in at least 33 out of the 34 samples (**S1 Table**)  LUM-seeded attractors (top 100 genes) identified in each PDAC sample.(XLSX)  Click here for additional data file
Genes (98): FSTL1, NTM, LRP1, CDH11, COL5A2, ABI3BP, LTBP2, ZFHX4, FBN1, PLOD2, LUM, MRC2, WEE1, FBLN2, COL8A1, TMEM119, IGF1, FNDC1, CCN1, OGN, ISLR, ADAM12, RCN3, COL1A2, BOC, LOX, FRMD6, SFRP4, MFAP2, CCDC80, FAP, CERCAM, SLIT2, SRPX2, GAS1, STEAP1, MXRA5, UAP1, PLXDC2, SFRP2, RARRES2, TSHZ2, CTSK, GJA1, SLC12A8, TNFAIP6, POSTN, COL3A1, OLFML3, PPIC, EFEMP1, MMP23B, DCN, CTHRC1, COL1A1, S100A10, TMEM45A, ITM2A, SH3D19, CILP, C3, ALDH1A3, MFAP5, THBS2, CCN2, LXN, OSTC, PDPN, CKAP4, PTGFRN, MFAP4, BNC2, VCAN, CREB3L1, EMILIN1, CYP1B1, FN1, DPYSL3, GPX8, PDGFRL, FBLN5, COL5A1, MMP2, COL10A1, FBLN1, BASP1, LOXL1, COL16A1, PDGFRA, RARRES1, SERPINE2, COL6A3, CRABP2, COL6A1, ITGBL1, PTGIS, EMP1, SEMA3C

Column: pcbi.1009228.s004.xlsx-LUM-T17
Caption: in the top 100 genes in at least 33 out of the 34 samples (**S1 Table**)  LUM-seeded attractors (top 100 genes) identified in each PDAC sample.(XLSX)  Click here for additional data file
Genes (99): MMP11, TMEM158, AEBP1, PLAU, FBN1, PDGFRL, HTRA1, MFAP5, MFAP2, COL12A1, GPNMB, GJA1, CTHRC1, FN1, PODNL1, CDH11, PTK7, S100A16, FBLN1, PALLD, FTL, COL6A2, NTM, CD99, NBL1, RGCC, SFRP4, CCDC80, SPARC, SPHK1, RAB31, RUNX2, NUAK1, FZD1, LGALS1, IGFL2, THBS2, COL3A1, TMSB10, CERCAM, COL8A1, PPIC, COLEC12, CMTM3, ISLR, SULF1, LRRC15, C5orf46, MMP14, SDC1, ITGB5, GAS1, COL10A1, TMEM45A, CHPF, RARRES2, MITF, ADAMTS12, GREM1, ANTXR1, LUM, SFRP2, COL11A1, TIMP2, COL8A2, SOX11, FAP, CD55, CALU, FIBIN, COL1A2, COL5A2, TCF4, NDUFC2, POSTN, IGFBP5, IGF2, GASK1B, PDGFC, PLPP4, SERPINF1, INHBA, SUGCT, GJB2, COL6A3, MMP2, PRRX1, ARL4C, MARCKS, VCAN, F13A1, PDPN, COL5A1, DIO2, KIAA1217, DCN, PCDH7, CTSK, COL1A1

Column: pcbi.1009228.s004.xlsx-LUM-T18
Caption: in the top 100 genes in at least 33 out of the 34 samples (**S1 Table**)  LUM-seeded attractors (top 100 genes) identified in each PDAC sample.(XLSX)  Click here for additional data file
Genes (98): SELENOP, S100A13, SFRP4, MRC2, RARRES1, PSAP, FTL, FBLN1, LSAMP, CLEC11A, SPON2, CTSK, FBLN5, LXN, COL10A1, ALDH1A1, RGCC, LOX, HTRA1, CYBRD1, MMP2, CXCL12, ITM2A, TSHZ2, GREM1, PTGDS, PLXDC2, IGF1, SCN7A, LUM, FBLN2, MOXD1, COL6A3, IRS2, OMD, PPIC, VCAN, CYP1B1, APOD, NPC2, ISLR, EFEMP1, ALDH2, ELN, C1R, FNDC1, RARRES2, CTHRC1, INHBA, FAP, ITGBL1, C7, LRP1, SERPINF1, SLC19A2, HSD11B1, CCN2, MGP, MMP23B, PDPN, FIBIN, PODN, GSTM5, PTGIS, CTSH, OLFML3, COL16A1, PCOLCE, MFAP4, COL8A1, LTBP2, COMP, DPYSL3, PALLD, DPEP1, GPNMB, COL1A1, PRELP, STEAP1, LAMA2, DCN, SFRP2, OGN, SERPINE2, CCDC80, CDC42EP3, NNMT, MFAP2, RAMP1, C1S, DPT, PDGFD, C3, CLU, AEBP1, COL1A2, MXRA8, PDGFRA

Column: pcbi.1009228.s004.xlsx-LUM-T19
Caption: in the top 100 genes in at least 33 out of the 34 samples (**S1 Table**)  LUM-seeded attractors (top 100 genes) identified in each PDAC sample.(XLSX)  Click here for additional data file
Genes (98): MFAP2, P4HA3, BICC1, EFEMP1, COL8A1, TMEM119, PTGDS, PCDH7, ITGBL1, PLA2G2A, CCN2, FAP, PDGFRL, LUM, OMD, CLDN11, OGN, RARRES2, MOXD1, POSTN, MGST1, CILP, LAMA2, FGF7, SH3PXD2B, LRP1, CXCL12, GAS1, CCDC80, MMP2, SFRP2, SLIT2, C7, COL6A3, OSR2, TMEM45A, PDGFRA, HSD11B1, NEGR1, LSAMP, COLEC12, C3, GASK1B, SPON2, C1S, CXCL14, ISLR, ABCA6, COL1A1, VCAN, CREB3L1, SFRP4, PLXDC2, APOD, PODN, SERPINE2, DCN, TSHZ2, HTRA3, THBS2, PDPN, CTSK, CYP1B1, OLFML3, COL1A2, ALDH1A3, STEAP2, SEMA3C, MXRA5, GAS7, SCN7A, DPT, MGP, COL10A1, NR2F1, RARRES1, BNC2, MRC2, LXN, CHRDL1, MFAP5, SCRG1, ABCA8, LAMP5, IGF1, MMP23B, LTBP2, FBLN1, CTHRC1, CFD, ITM2A, FIBIN, PTGIS, STEAP1, FBLN5, SERPINF1, COL3A1, CCN1

Column: pcbi.1009228.s004.xlsx-LUM-T21
Caption: in the top 100 genes in at least 33 out of the 34 samples (**S1 Table**)  LUM-seeded attractors (top 100 genes) identified in each PDAC sample.(XLSX)  Click here for additional data file
Genes (99): AEBP1, RUNX2, PMP22, LOX, NRP2, ASPN, CTHRC1, SDC1, CCN1, LRRC15, HTRA1, DCN, IGFBP3, LUM, IGFL2, APOD, C1QTNF3, RCN3, COL12A1, MMP23B, MRC2, FNDC1, COL1A2, POSTN, MMP2, SFRP2, SSPN, TMSB10, LOXL1, GAS1, PDPN, TMEM158, KLK4, GREM1, INHBA, TIMP2, OMD, PODN, CDH11, PLOD2, MXRA8, MFAP4, THBS2, PDGFRA, COL6A3, COL11A1, CCDC80, CD99, LMCD1, COL3A1, ARL4C, MMP11, COL1A1, NBL1, CREB3L1, GJA1, CHPF, FBLN2, MXRA5, COL5A2, GJB2, FIBIN, FBLN1, CD55, PLPP4, CCN2, P4HA1, EFEMP2, DPT, RARRES2, COL8A1, KIAA1217, EFEMP1, COL5A1, SFRP4, COL8A2, ISLR, PDGFC, LGALS1, HSPA5, FRMD6, TMEM119, F13A1, FAP, TMEM45A, LRP1, FBN1, VGLL3, UBC, MFAP5, DIO2, MFAP2, SCARF2, FZD1, VCAN, COL10A1, TTC3, DPYSL3, CTSK

Column: pcbi.1009228.s004.xlsx-LUM-T22
Caption: in the top 100 genes in at least 33 out of the 34 samples (**S1 Table**)  LUM-seeded attractors (top 100 genes) identified in each PDAC sample.(XLSX)  Click here for additional data file
Genes (99): LOX, PCDH7, TMSB10, RHOBTB3, SFRP4, UCHL1, CCDC80, MAN1C1, CYP1B1, DCN, FRMD6, CDH11, SCARA3, PTGDS, MFAP2, ANKH, SVEP1, ARAP1, S100A10, IGFBP3, SCARF2, LAMA2, COL5A2, FZD1, MMP14, NR2F1, UNC5B, C1QTNF3, ITGBL1, MRC2, EMP1, COL6A3, COL10A1, COL12A1, SEMA3C, SULF1, BICC1, COMP, CMTM3, LSAMP, BOC, LTBP2, RAI14, GULP1, FN1, GAS7, IL1R1, NEGR1, NTM, RARRES1, COL1A2, GREM1, FAP, MMP23B, COL3A1, CTSK, RARRES2, APOD, VCAN, INHBA, LRP1, ALDH1A3, COL1A1, CXCL14, EFEMP1, CST1, DPT, PLXDC2, FGFR1, MFAP5, COL11A1, LOXL1, FKBP9, COLEC12, CTHRC1, TAFA5, FBLN1, PDGFRA, WNT5A, PCOLCE, PODN, GJA1, COL5A1, MXRA5, TMEM158, PDPN, C1S, DPYSL3, LUM, IGFL2, COL8A1, CRABP2, THBS2, SFRP2, C3, COL8A2, PTGIS, COL16A1, MMP2
